Paper: PMC5707021
Gene lists read by software from the paper's tables and supplementary files (Rummagene). Names were converted to human gene symbols, whatever the organism studied; row order is not kept.

Column: oncotarget-08-95280.nxml--mRNA
Caption: in the serum of RA patients compared with healthy controls (Figure 1A–1C and Figure **2**)  Top 30 differentially expressed mRNAs in RA patients compared with healthy controlsUp-regulatedCST5MYL5MTRNR2L2ABLIM3ATP5A1CDK2AP1TRAPPC1HLA-AMAP1LC3BMNDACD9GABARAPL2ATP6V0CFCGR2AOSBPL9RAB11BMTRNR2L9ND4LDUSP6TLN1GNG10MLH3CDC14BLOC100130865PTPN22A_21_P0013791FURINTCP11L2USP17L25ND4Down-regulatedACACARAB6C-AS1DNAH2GGCTTRIP10CSF1RTMEM229BFILIP1LA_33_P3244828lnc-GRIK1-AS2-1BCL6INPP5FNUTM2BCYP2R1NELL1A_33_P3398005HOXD10A_33_P3333364ZNF358A_33_P3290301POU4F3lnc-CIB4-1TMCO2SSX3A_33_P3287058lnc-RASA1-5ADCYAP1R1SP140lnc-TEX261-2MGAT4D
Genes (46): ABLIM3 ACACA ADCYAP1R1 ATP5F1A ATP6V0C BCL6 CD9 CDC14B CDK2AP1 CSF1R CST5 CYP2R1 DNAH2 DUSP6 FCGR2A FILIP1L FURIN GABARAPL2 GGCT GNG10 HLA-A HOXD10 INPP5F MAP1LC3B MGAT4D MLH3 MNDA MT-ND4 MT-ND4L MYL5 NELL1 NUTM2B OSBPL9 POU4F3 PTPN22 RAB11B SP140 SSX3 TCP11L2 TLN1 TMCO2 TMEM229B TRAPPC1 TRIP10 USP17L25 ZNF358
